Paper: PMC4565625
Source: Rummagene, which extracts columns of genes from supplementary tables. Genes are given as human symbols even where the study used another organism, and not in the table's order.

Column: v1.xml-Table_6-Gene
Genes (6): CELSR2, HMCN1, MKNK2, PTPRZ1, TOMM40, UTP20
